Source: Rummagene, which extracts columns of genes from supplementary tables. Genes are given as human symbols even where the study used another organism, and not in the table's order.

Genes (5): KDR, MAP2K2, MAPK3, PDGFRB, RAF1
Column: KJM2-38-157.nxml-TABLE_2-Unnamed_3

Paper: PMC11896161
